Paper: PMC5671390
Gene lists read by software from the paper's tables and supplementary files (Rummagene). Names were converted to human gene symbols, whatever the organism studied; row order is not kept.

Column: main.nxml--Gene
Caption: used genes the efficiencies and other parameters calculated from the software are shown in **Table 3**  Efficiency, Slope, and Error for the used genesGAPDHCOL2A1COL1A1ACANMMP-1MMP-13
Genes (5): ACAN COL1A1 GAPDH MMP13 COL2A1
